Paper: PMC10903476
Source: Rummagene, which extracts columns of genes from supplementary tables. Genes are given as human symbols even where the study used another organism, and not in the table's order.

Column: BST-52-465.nxml-Table_1-Translation_component
Genes (10): EEF1A2 EIF4A1 EIF4E EIF4E2 EIF5B GEMIN5 RPL10 RPL13 RPL7 RPS24

Column: BST-52-465.nxml-Table_2-Translation_component
Genes (57): EEF1A2 EEF1B2 EEF1D EEF1G EEF2 EIF2B5 EIF2S2 EIF3A EIF3M EIF4A1 EIF4A2 EIF4G1 EIF5A RPL10A RPL12 RPL13 RPL13A RPL14 RPL15 RPL17 RPL19 RPL21 RPL22L1 RPL23A RPL24 RPL26 RPL28 RPL31 RPL35A RPL36 RPL36A RPL37A RPL4 RPL41 RPL7 RPL7A RPL8 RPL9 RPLP0 RPLP1 RPLP2 RPS11 RPS12 RPS14 RPS15A RPS18 RPS20 RPS21 RPS23 RPS25 RPS27A RPS3 RPS4X RPS5 RPS6 RPS8 RPSA
